Paper: PMC9573977
Gene lists read by software from the paper's tables and supplementary files (Rummagene). Names were converted to human gene symbols, whatever the organism studied; row order is not kept.

Column: Table_1.docx-0-Gene
Caption: 3000 machine (Corbett Life Science, Sydney, Australia). The specific primers used are listed in **Supplementary Table 1**  Click here for additional data file
Genes (8): ANXA10, CDC20, CYP2C9, FTCD, G6PD, PON1, SLC1A5, SPP1
